Source: Rummagene, which extracts columns of genes from supplementary tables. Genes are given as human symbols even where the study used another organism, and not in the table's order.

Genes (1302): H2AC16, LAMP3, KCNA7, ATP8B3, VPS18, ZNF536, TMEM255A, TAGLN, ZNF25, PPP1R36, SELENOV, DRC1, RNASE1, S100B, UAP1L1, PSMB9, ISLR2, PCSK1, CRPPA, COX6B2, PYY, TMSB15A, GNG13, SLC22A7, ACTG2, HSH2D, MROH6, CDKN1A, ETV3L, KRT222, NOL6, CDNF, ACP4, RGS11, NTN1, BMP7, MR1, DENND2D, ANGPT2, WFIKKN2, LDHD, CBR4, FAM133A, KCNK10, LRP2, BRME1, CYP4F22, SYT16, FIGNL2, LRRC37A, EXD1, ZNF441, THSD7A, HAUS7, NPIPB12, PARVB, WDR72, APH1B, SMIM14, FAM81A, PYGM, GPR3, THSD7B, F10, ADAMTS2, MYT1L, UBE2QL1, FGD2, BNIPL, RBM24, IL1R1, DHRS2, N4BP2L1, H2BC3, IFI16, SLC4A9, SYT12, ACSS1, NT5M, SCD5, SCN1A, RSPO2, LYL1, PRKG1, C3, SOX1, LCP1, PLPPR4, CD38, AQP5, TDRD12, SMOC2, CA10, ADA, ALG10B, LRRC9, CYP2R1, FREY1, MANSC1, NCALD, KCNJ3, P2RX3, TSPEAR, MEI4, EFHC2, SULT2B1, NLRP12, LPAR5, HPCAL4, TMEM132E, CREG2, ZFP2, PTPRN, FEZ1, ELFN2, GPM6A, PDE11A, PTH1R, LRRC8A, MRPL38, SYNPO, C16orf54, DISP2, CAV1, TMIE, SCN7A, SHISAL2A, GIPC3, TTLL1, C14orf39, PRDM10, SERPINE1, AFAP1L2, SLC6A20, DHX37, LRRC46, CACNA1F, LDLR, LY6L, ZNF572, SERPINA5, HMSD, STUM, H3C3, HRAS, ARRDC3, SAFB2, NHLH2, MPP1, SLC18A2, LRRTM1, HCN3, SLC16A14, GJB7, INHBC, ANKRD31, MAPK10, DPPA2, PLCB2, TMEM215, RUNDC3B, KCNV1, CPNE5, NOP16, SLC9A9, RAMP1, MT-ND2, H2AC11, ZNF341, OXER1, PRMT8, C3orf70, FRMPD4, KCND3, GCK, WASHC2C, RRP9, ERFE, CFAP300, ACTA1, CRYL1, TCL1B, PHOSPHO1, PNCK, PCSK2, CHKA, CCL28, CADPS2, TOGARAM2, GALR1, TSGA10IP, ZMYND12, GRAMD1C, RNF227, SSPN, IFT46, BLACAT1, IKZF3, NLRP2, IRX4, ST8SIA6, PRR22, SCNN1G, SLITRK5, ADGRG1, PSTPIP1, BDKRB2, NUTM1, ILDR2, CDK5R2, ETFBKMT, PDK1, ZACN, ANKRD7, RUNX1, RDH12, MOS, DPYD, RBPJL, HHLA1, MT2A, KRT7, RFX8, ACOT2, CD8B, FTSJ3, SNX31, CCNP, ANKRD52, DHRS4L2, VSTM5, FOXI2, TMEM154, P3H2, SMTNL1, SGK1, OAS3, MT1A, FAM24B, FBLN7, KCNE5, IRAK3, SHISA3, H1-10, CROCC, MATN4, LINGO3, SMIM24, SEC14L4, CSF1R, ASB14, KCNN4, BCL2L10, MYEOV, CLCN1, ZYG11A, C1R, TRHDE, KLHDC8A, PADI3, FCER2, SLC5A5, ZMAT1, TESC, S100A6, C1orf21, LYRM9, H4C11, ETS1, PYROXD2, STAT5A, XKR5, C1QL4, AMH, SMIM19, NMUR1, AHNAK, FEZF1, PIK3R1, C12orf42, SIGLEC15, NKAIN3, CXCL3, DEXI, ACKR4, BMPER, BNIP3, LASP1NB, RDM1, OTOG, XKRX, PAH, BHMT, SNAPC4, SURF6, BAIAP2L2, PKHD1L1, MAFF, ASPG, ZP3, NPIPB11, RAB27B, ARVCF, GSAP, MVP, ASIP, SLC38A4, HMCN1, DLL1, PLA2G2A, TMSB15B, GGACT, PCP4L1, REG1A, CDH8, RAD21L1, CDC42EP5, CXCL5, MT1X, CCNA1, HAPLN3, DUSP26, KLHL14, CARF, DUSP15, ACVRL1, BIK, TNNI3, BRINP3, C1QL3, IQCH, SSTR3, EPSTI1, GSTO2, NEDD9, HAS3, PPP1R3C, C11orf87, UNC5A, POP1, PTGER3, BTBD18, SBK3, TGFBR3L, FAM131C, CACNA1G, LAG3, ATP6V1C1, ZNF433, H1-6, RBM43, AARSD1, LRRK2, ASXL3, VWF, KCTD16, GRIA3, METTL24, SPX, PI15, DHCR7, NFE2, MSMO1, KCNE3, KLHDC7A, HTR2C, SELENOP, GPR50, GPRIN1, TRPC5, EFNA1, CYTIP, KLK1, DLL3, SQLE, C3orf80, PLA2G3, ZBTB40, CACNA2D4, RXFP1, FABP7, KCTD18, MB, CISH, TMEM26, ERMN, CSGALNACT1, CLTRN, RIPPLY3, WDR81, NDNF, SOX10, PPP1R1C, NPHS1, MYBBP1A, ADRA1A, SERPINB3, DSG3, TSPAN7, H2AC14, NPIPA1, GH2, SLC30A10, PRPH, DDIT3, KMT2B, RNF212, COL24A1, NKAIN4, PPP1R14A, PRDM1, LRRC43, C4orf33, ERN2, TMEM17, FRRS1L, MCOLN1, LYPD5, DGAT2, TF, PAMR1, CD34, OPTC, AQP4, TFRC, LFNG, CD300A, GRPR, PRRT4, KCNF1, FABP6, GABRP, OR2B6, PLK2, PDE3A, C2orf80, CD8A, NCKAP5, FOS, HOGA1, SUSD3, GLS, CD72, ECRG4, TRIL, SYT7, CERS3, DSC3, TFEB, GADD45G, PHACTR2, CTSO, OTUD6A, KCNA2, KLHL21, VGF, M1AP, TREML2, GPC5, TTLL6, ANXA3, CLCNKB, CDH7, GRIK3, JAM2, CFHR3, GAS7, CHRNA10, NODAL, SLC2A10, ADHFE1, CCT6B, QPCT, DNAJA4, DUOX1, ABCC8, CD177, H1-1, CLEC14A, CCDC169, PIK3R6, SFN, HACD4, PLAC8, FRZB, MT1E, CCDC7, H2AC13, ARHGEF37, PAQR9, HLA-DMB, LCN2, CLIC6, FRMPD3, CA9, ACP3, PCDHAC2, ARPIN, SLC30A3, IGFBP3, HENMT1, KIF25, MADCAM1, ELAPOR1, PARVG, GPRASP3, ZNF439, DUOX2, CYP39A1, CFAP95, KCTD19, SEC14L5, ZFP69B, KCNJ2, IGFL4, SLCO1A2, PPM1N, LIPG, GRIN2D, MAT1A, MAOA, PRKCE, CALY, DHX34, CTNS, MDGA1, DDIT4, TRPV6, FOXN4, ABCA1, MYL7, KLK8, VSTM2A, DUSP5, EDN3, ZNF467, SEMA5A, F7, KLF11, RGS8, PPFIA2, CA4, SPOCD1, MID1, MESP2, PKLR, ELAVL4, APBA1, PRELP, CHRNA4, CYP1A1, AGBL2, USH1C, COL9A2, USH2A, SNCAIP, PRKAR1B, C1orf174, VPREB3, CD4, CPNE9, LRRN3, GFY, PODNL1, C10orf105, HGF, PVALB, APOL6, C11orf71, TMEM163, AZIN2, ADAMTSL2, TMEFF2, ACSM1, ODAD1, ATP2B3, SCN2B, LRRIQ3, CCIN, CLN3, GPR85, TGFB2, CTSK, GABRE, MZB1, COL28A1, TAL2, ADGRG3, TEKT5, C4orf50, SDF2L1, HIGD1B, PXMP4, H2BC4, SLC39A4, PTGFR, MS4A15, PRR20G, ACBD4, HLTF, APOLD1, RHBDL3, CFAP96, DGCR8, MKX, MMP11, RNASEL, CYP2F1, NAGPA, LNP1, PIWIL2, PTCD2, KIF19, MUC4, FAM162B, BAALC, NKX2-4, HS6ST3, ACP7, FMO2, SHC3, FBP1, ABCC6, VAMP5, GNGT2, FAM217A, LEFTY1, PJVK, AKAP3, NKAIN2, HSD17B8, EYA2, GABRA1, DKKL1, CYS1, EPHA8, LRRC34, SEC14L6, NIPSNAP3B, ATP2B2, DCX, UPK3A, H3C1, H2AC6, EHHADH, ABCC3, DOC2B, HHEX, PRELID2, H3C8, TMPRSS3, CRX, HCK, ALOX12B, APC2, RASGRF2, GPCPD1, CD19, SAXO5, DSCAML1, L3MBTL4, METTL27, UTF1, TULP2, CARD14, PLA2R1, EMP1, SCN4B, MYZAP, FRMD1, POLR1G, SLCO4A1, MYB, CCDC9B, GRM1, FMO1, GJC3, EIF4E1B, IL20RB, SLITRK3, CLYBL, TUBB8, KRCC1, MSC, IQSEC3, RPUSD1, ACVR1C, TRAF1, TOP3B, ECEL1, RASAL3, PLEKHG1, NAALADL1, SLC32A1, VIPR2, LIME1, SOST, LRRC2, CFAP157, SLC16A3, NCR1, SECTM1, H3C11, MVD, GBX2, CST1, PIWIL3, A2M, FSTL5, COL11A2, ROBO4, CYP2A13, FAM228B, ACBD7, ERAP2, TSC22D3, USH1G, PRRX2, NAALAD2, ALOXE3, MISP, IDI1, RAMP3, CHRNA9, SPTBN4, HPD, ZNF365, GCKR, CYP27B1, PTGS1, HSPA8, ELF4, VENTX, ZNF630, FOLR1, CHRNB2, SULF1, SEPSECS, PCDH17, ZEB2, SERPINB1, UCMA, CXCL6, KCNJ5, ANKRD34A, KLK10, UTS2R, MFNG, TEX19, ATP10B, DGKB, GPRC5A, LHX5, CCAR1, MGARP, TK2, PCDH19, NPTX1, INHBE, PDLIM7, COL8A2, CHRNG, IL15RA, MARCHF11, STEAP3, NHLH1, F12, MEX3B, NPAS4, TMPRSS2, EXOC3L2, CCDC86, MT1B, STMN2, CUZD1, FAM13C, FAM181B, NLRP1, SCN3B, AFP, ITLN2, EBF4, SVOPL, H4C12, TAFA3, PEX11G, NGFR, CNTN1, PAX5, EFHB, CHP2, KLHL34, ABCB4, DDX25, DNAH2, CDH9, PWWP3B, FGF18, DUSP19, DEPTOR, GUCY1B1, CACNG6, KCNV2, CALCR, SDHAF4, LY75, FSBP, RHBDL1, ACADL, LONRF3, SLC44A4, WSCD2, ANXA1, BRINP2, ANKRD33, SGIP1, DDN, DAZL, CTHRC1, GRWD1, RFLNA, NOTUM, UPK1A, CLEC4G, SPMIP6, EXOC3L4, S100A14, S100A4, MOGAT3, LMX1B, POLR3GL, TMEM278, CCDC63, DEPP1, SH3GL2, FBXO40, MGLL, GABRA4, GLIPR1L1, NPBWR1, TMPRSS13, FGF21, HMOX1, TWIST1, SCARA5, HLF, ARHGEF33, SLC38A7, GPSM3, FAAP100, OXT, ZCCHC12, ANKRD63, MYCT1, SLC15A1, OXCT2, APOBEC3H, KCNAB3, MRPL36, AVPR2, TRANK1, ULBP1, FAM47E, ARL11, CAMK2N1, H1-0, KLK7, TXNIP, HTR1D, TEF, SUSD4, UCP1, RUMY3, DES, HMCN2, ANGPT1, XG, DMTN, CYP11A1, ACRBP, PNMA5, ARC, AKR1C2, A2ML1, NDRG2, PPEF1, KIRREL2, MEDAG, CYP26A1, GLDN, HMX2, SMAD7, GSG1L, ATP1B2, SOX30, NECTIN1, GSTA4, DEUP1, CCDC152, IP6K3, NOX4, NPY1R, MAPK8IP2, LRFN2, FIBIN, TUBB2A, CFAP58, DHDH, NHLRC1, TFAP2C, KIF12, ICAM5, WNT5B, ALPK2, POU3F4, BANK1, CATSPER4, ATAD3B, VWA1, TMOD1, H2BC11, KITLG, CADM3, STAC2, SERPINF2, FERMT3, WASHC2A, ABHD12B, AKAP14, ARHGDIB, VWC2, UNC93A, GCNT7, ACAN, POU2AF3, CIROZ, TBX6, GFRA2, TRIM29, STC1, TMCO4, ACOT4, NANOGP8, MX1, FILIP1, NPY2R, LIMCH1, RUFY4, KLK6, GIPC2, TRPV3, AMOTL1, NUDT19, SCG5, MT-ND1, DACT3, HEY1, FAIM2, VAV1, PFKFB1, ADGRD1, KIF17, SHISAL1, BTBD8, PLEKHA2, GCNT4, AIPL1, RBM19, MX2, GPR156, EDAR, GPR62, FXYD1, NOTO, SAMD14, PRR15L, PDZD4, NTF3, TDRD6, TRPA1, ALOX5, TRADD, CARD6, SIT1, GALNT9, TMEM130, NUP62CL, MYOZ1, KIAA0319, NPPB, SLCO2A1, ANGPTL4, THSD1, ALOX15B, HMGCL, HMGCS1, ANPEP, ATP12A, TMEM54, MYCBPAP, ZAR1, ZC3H6, UTP20, HES2, ENC1, GLRA3, NUPR1, IL22RA1, NRROS, ATP1A2, ERBB4, HAPLN2, RNF128, HFM1, HMGCLL1, PRDM16, FGF19, ATF3, CLCN6, CRLF1, SPNS1, ITGA10, RNF112, HMGCR, CAMK1G, CTSA, CGREF1, CDA, RASA4B, ARHGAP25, CBX4, CMTM1, GSTM3, TSPAN19, S1PR1, LMO2, H2AC18, HSPA1A, DUOXA1, SLC30A2, LPO, SYNM, ZNF311, ASTL, OR4D1, C5, DRD4, GPHRB, BMAL1, CASR, SYNPR, RBP7, PHC2, CALHM3, SLFNL1, IRX1, LGI4, TNFRSF18, C6orf163, TMEM176B, CLCNKA, CCDC17, ZNF843, GHR, NQO1, CCDC184, MYMX, INSC, SLC1A2, DLK1, ELN, ZSCAN31, C5orf58, ACSM3, GSN, SHE, XK, UCP3, PTPRB, SF3A1, PODN, FGR, TVP23A, LRRC3, SNX15, BEAN1, FBXO4, SH2D6, STPG2, WNT8B, TMEM119, CGAS, CSPG4, H3C10, FHOD1, HTR1A, ZNFX1, CCK, HSPA12B, IL11, H1-2, LRP1B, PRSS3, MUC16, ADCY4, CALCRL, ANGPT4, LMOD2, IGSF11, GLIPR2, AIF1, TENT5D, NXNL2, DUSP8, STYK1, ESPNL, MAP1LC3C, SLC30A1, FOXE3, CHAC1, RORC, GJD3, OXGR1, CD48, SNAP91, DPP4, IER3, SPOCK2, MMP9, EFHD1, CHRND, TEX13B, TFF3, TRPC4, MEIOC, FOSL1, SLC9B1, GNA15, GALR3, PSPC1, UNC13A, FMO4, ELAVL3, FAM107A, ZNF648, HES3, APOBEC3G, FLNC, INSIG1, OTOGL, RTBDN, ZNF410, GMPR, MYADML2, ZEB1, RASGRF1, PRKG2, KCNMB3, CR1, TMIGD2, BTNL9, CCDC142, ANGPTL7, PRIMPOL, NMI, C2orf78, DYDC2, MYBPC2, PLEKHG4, ITGA2B, OPCML, NTMT2, MAB21L4, PHOX2A, DPP9, PLA2G4C, SLC26A8, PKDREJ, SP140, ZNF763, RAB37, C22orf15, PLAC1, TSPOAP1, C11orf96, ZFP3, CER1, AGAP2, FCSK, RGS22, ALPK1, SYCP2, DLX4, SV2B, SLC16A6, COL1A1, TMCC3, PRSS36, ABCG1, CTCFL, ECM1, MVK, RTL5, OTOF, SHD, SHISA7, CCL26, SPP1, BMP3, SAFB, GJA3, SBK2, BTN3A3, FAM53A, C5orf47, POLI, DYNC1I1, MFAP4, SMCR8, SMARCA2, GRHL3, SMAD9, FGF22, BEST4, KCNK15, DPYS, BICDL1, LGR6, GAS6, ZMYND15, MALL, PDE2A, MAPK13, CLEC2L, CLEC19A, FNDC7, ZNF501, CCL25, MAGEA4, KEL, TMEM45A, PDE1C, MT1M, SDR42E1, ELAC1, DDX60L, DYNLT5, ARSD, SPTLC3, BAHCC1, ADRA2A, ZNF143, ZNF619, TSLP, NTNG2, PLA2G7, HRC, AZGP1, PAQR8, INMT, ANKRD1, CHRD, MALRD1, SLC2A6, CACNA1C, TTC22, DDX60, CFAP44, GABRG1, G0S2, SORCS3, ARRDC4, CYTL1, SPTSSB, SERPINB4, STK32A, CD70, PPP1R1B, ACKR3, SCGB2B2, TRPC3, APLP1, CLPSL2, IGFBP5, ACOT1, TRPV2, DNAJA1, TTYH1, ELFN1, RCSD1, PTGER1, RAD51AP2, MAOB, ZMIZ2, CCNB3, TSKS, ENPP2, CLIC2, NCCRP1, TMEM114, UPK1B, EFCC1
Column: 41556_2025_1767_MOESM3_ESM.xlsx-Table4-Unnamed_38

Genes (351): H1-0, EGFL6, DNAJA4, ZNF780B, CLGN, ZNF582, STYK1, ARHGAP9, NECAB2, ARRB1, NAALADL1, PSD4, TNFRSF19, NTS, AGA, TAC1, SLCO2A1, ULBP1, SLC30A10, LRRC17, EHHADH, TRPM6, MRGPRF, APLNR, CLCNKB, C3orf70, PPP1R36, DDX60, PLAAT1, DDX25, MYCBPAP, LONRF2, POU2AF3, SERPINE1, INSIG1, SERTM2, PRR16, DACT1, GATA2, REG1A, CYP4V2, KLF10, ELAPOR1, LAMP3, ACTG2, RIMS3, ILDR1, MITF, RDM1, SLC1A4, ADGRG1, NLRP12, CCDC7, SLC4A10, CACNG6, ETS1, TSEN15, KLHDC9, STK32A, H3C3, DDIT4, CD8B, CCT6B, TMPRSS3, SMIM24, PADI3, IL20RB, GJC3, SV2B, CH25H, IDI1, DEPDC4, CFAP96, BATF3, ANKRD31, HPDL, CD70, APC2, DRP2, KCNJ10, DDR2, LIPG, SCN2A, TRPV6, SCN1A, KCNF1, F3, FOSL1, SLC67A1, KCNA5, LRRN3, CBX4, CFAP300, TMEFF2, SAMD11, FBXO40, EPN3, C10orf143, SNTB1, PKHD1L1, ZNF469, EXOC3L2, TMC1, ADGRG3, MT1A, C14orf39, ZMAT1, SPP1, CBLN1, WDR31, CALCB, SLC43A1, PSAT1, TXNIP, LCP1, TIMP4, LRRC9, ALPK2, CDH6, PRELID2, RDH12, ANKRD35, TGFB2, FAM43B, MFAP4, KCND3, GRIN2C, SLC34A2, GCNT4, PER2, AGMO, UPK1A, MFNG, HYAL1, SMIM10, ARRDC4, KLF11, IGFBP5, COL8A1, AKNA, TMEM154, PNMA2, ADRA1A, SEC14L5, CYP27B1, PHYHIP, MVD, RNF32, FGFR3, SNAP91, ATF5, SYNPO2, NUDT17, RASGEF1C, MAP6, FGD3, KIFAP3, EPAS1, CES3, SLITRK1, PCDH10, DYRK3, CXCR2, PIK3R6, ZFYVE28, SH3RF3, VEGFA, CNTNAP1, H2BC3, CMKLR1, MKX, LEFTY1, PCK2, HSH2D, SLC12A1, P2RX3, IRX5, CALB2, RIBC2, TSC22D3, ACRBP, KCNB1, CX3CL1, LRRC3, MYOZ1, SPX, NUPR1, RBM20, LINGO2, MOCOS, PID1, SYT12, HENMT1, ANKRD13B, UNC80, CPNE5, NAP1L5, CEBPB, DDIT3, TRIB3, ACKR3, OVOL1, SLC7A11, ADGRD1, MEX3B, LMOD1, ANKRD34B, NKX3-1, PLA2G3, MT2A, DISP2, LDLR, WNT7B, NIBAN1, EAF2, PPP1R1C, RGS16, CXCL14, MAP7D2, ARRDC3, PLEKHG4, ACAN, PCSK9, SOX6, F7, PCDHB15, PCDH8, SYNM, ETV5, PNCK, NOX4, SEMA3C, MT1B, MT1E, MT1F, PLPPR4, SHANK1, OAF, TMEM130, TMEM82, ANKRD1, ODAD4, MYRFL, SPACA6, XKR5, SLC24A1, RHBDL1, C5, DHRS2, SERPINB9, SLC16A9, INHBE, DMBX1, ERFE, HTR1D, GGACT, GPR78, MMP19, RIPPLY3, ANKRD10, NPL, NR5A1, G0S2, S1PR5, B3GNT4, RNF212, TDRD12, SSPN, SMAD6, ALG10B, ZNF341, ALDH1L2, GNA15, PCDH18, PAH, NCR3LG1, TTBK1, FBLL1, SEPSECS, FLT3, NPHS1, ZBED3, CELF3, PCDHB11, HLF, ADAMTSL2, CER1, GRAMD1B, TLE6, CHST1, MT1M, GOLT1A, CNTN1, FAIM2, MYOCD, TNNT2, ANXA1, NODAL, VDR, PRR3, VGF, GABRG1, ACTA1, FBXO4, FOXL2NB, HCLS1, ADRA1D, SLC27A2, MB, OR52A1, GBGT1, TRAF1, TSGA10IP, PEX5L, GPCPD1, DCHS2, SLC16A14, HCK, BEST1, CPLANE2, KIF17, TMEM151A, ACVRL1, GDF15, RGL1, RNASE1, GSTO2, ALKBH3, SPOCK2, GJA5, MT1H, ACP4, PEX11G, HLCS, FOXL2, ZBBX, STUM, AK5, RFESD, KCTD16, MT1G, CRYL1, LYRM9, GRAMD1C, PDK1, HMGCS1, SLC6A16, TAGLN, C1orf226, NRP1, PCDHB10
Column: 41556_2025_1767_MOESM3_ESM.xlsx-Table4-Unnamed_48

Genes (638): INHBC, RBM46, DUSP6, PSAT1, LPL, FAM20A, ALOXE3, PKDCC, ACTG2, AHNAK, SSTR1, GRM3, SMOC1, CPZ, LIX1, CYP26A1, H3C10, HHIPL1, CA8, H2BC3, MOGAT3, FGF17, IRF4, TIMP4, DCDC2B, VWC2, CLDN11, SV2B, LRRC17, C1orf94, TMIGD2, TRIM54, DSEL, GGACT, H2BC12, MT1A, WIF1, HECA, PID1, H2AC19, SIX3, TOMM20L, PKNOX2, ID4, FIGNL2, CCDC7, PRDM13, FBP1, ADM5, MAB21L4, ELAC1, TNNT2, BMP2, CERS3, TGFB2, DOC2B, KCNJ2, ACTA1, ARRDC3, AKAP6, IGFBP3, DHRS2, OVOL1, TMT1A, APLNR, ITGB8, ANGPT4, AZGP1, H3C3, KCNK15, SOX5, TSC22D3, KLHL32, SEMA3C, PLPPR1, RFESD, BCHE, CD101, ANKRD1, PROK2, KCNV2, ZNF25, COX6B2, MOCOS, PEX11G, KCNJ6, ETNPPL, ALPG, RNASE1, ATF3, SAMD11, NTN3, TFAP2A, SDK2, MXD4, H3C8, TEC, SKOR2, TRPC4, LYRM9, PNRC1, FZD5, LIMCH1, MALRD1, ACSM1, CSTA, RGS6, ADGRD1, FSTL5, AVPR1B, LHX8, EPHX4, CXCL14, ICAM3, C14orf39, TIPARP, ETV4, C2CD4C, TXNIP, EHHADH, BMF, SLC24A1, GABRB1, GPA33, TTC23L, TMC1, NUPR1, RBBP8NL, MT1F, PRELID2, EMX1, RND3, AKNA, PLPPR4, RNF144B, SLC5A4, NIBAN1, RASEF, TMC5, RGS16, H4C12, ZFP36L2, SLFNL1, CTIF, PCDHB1, CYP1B1, RASSF9, PMFBP1, COXFA4L2, PTGS1, PTGS2, CDH8, LGR4, NFE2, BNC1, MT1H, CTSO, FRAT2, TRMT10A, CCNI2, TMEM154, ARHGEF33, POU3F4, WNT5B, INSC, PAK3, SNX10, LRRC15, TREML2, LASP1NB, RBM24, TWIST1, ILDR1, RHEBL1, PRRT4, CACNG4, IRX1, CCT6B, FBLL1, NGFR, TES, MYCT1, NPAS4, ERMN, HMGCLL1, OXGR1, LMOD1, IL17C, A2ML1, MKX, CEMIP2, EDNRB, PFKFB1, PNMA2, CYP1A1, MT-ATP6, PCDH7, VSTM2A, FGF1, LY75, CYP27B1, PLAAT1, LHX5, PPP1R3C, CFHR3, FILIP1, CACNG8, CTBS, GALNT5, SLC7A11, SOX21, SLCO2A1, CRLF1, GDF15, GPCPD1, UCP1, GPR160, SPTSSB, MT1M, SLC22A7, DMBX1, GBX2, IFRD1, EPN3, PHLDA1, DEPP1, MFNG, ZMAT1, THEM4, DDIT3, TMEM232, ID1, C1QL4, HSPB8, IDO1, NMU, BRINP2, RASGRP2, PLEKHG4, CXCL3, MAGEA4, OPCML, HYPK, MUC16, CTSF, TAC1, SEMA6D, VAV1, CCDC146, TRIB3, CA3, ISLR2, SYBU, C6orf141, ISL2, TMEM176A, GRAMD1B, DGKG, SERPINB9, BMP4, AADACL3, PPP1R14C, H1-0, MAGEB3, ZNF469, CALCA, ABCA1, TRPA1, SYNPO2, ERMARD, FEZF1, ERVH48-1, SLC4A10, APOL6, KCNQ5, GNA14, THSD7A, LRAT, CFTR, CLGN, PLCL2, TRPM3, ADGRG3, COL7A1, SLC12A1, PDZD2, HHLA1, ADRA1A, H2AC8, H3C14, FKBP1C, SLC16A6, B3GALT9, TRPM6, GARIN1B, SCARF1, H2AC6, ZNF763, VIPR1, GATA2, HES3, TRPC6, ACP4, KCNC3, MT1B, ZNF441, NUP62CL, HEG1, LHX6, MT1G, ACRBP, FOXL2, SERPINE1, FREY1, AKR1E2, SLC6A16, PTX3, SESN3, SMIM10L2A, LRRTM3, CRB2, RAPGEF4, PDIA2, H2AC11, BEST1, SLC34A2, PRDM1, SCN1A, RHOH, CHAC1, SLC16A14, THRB, PPP1R36, ZNF365, NFE2L3, SLC43A1, ULBP1, UPP1, MALT1, AHRR, CBLN1, BANK1, FRAT1, TM6SF1, GRIA4, ACOT4, MT-ATP8, PTGFR, SMIM45, INPP4B, AHSP, C10orf143, COL13A1, C12orf60, ATOH1, DCDC2, KLF10, DUSP9, ANKRD31, ARHGEF37, ZNF843, NTF3, SLC43A2, SCN2A, FGF4, ABCG1, PKHD1L1, PPP1R17, TSEN15, SLC30A2, IL23A, PLAC8, CDH9, VWA2, WNT7B, ATP2C2, FLRT3, DDR2, LMO1, CITED2, GCNA, CLDN5, PDZRN3, GPD1, RASSF10, GOLT1A, CGN, AKIP1, GNA15, CYP46A1, PKHD1, KRT222, FBXO15, LMX1B, FGF19, LRRN3, KCNN3, GRIK3, SPACA6, FTCDNL1, DLK1, ARHGAP9, PRR3, SEPSECS, ACADL, FAM86B1, DSC3, GABRG1, PCDH8, BARHL1, SCUBE3, KEL, IL15RA, ZMYND12, MYO3B, DDIT4, GATA5, HESX1, NOTUM, LRP2, FGF21, FAM43A, GJC3, ACP3, P2RY1, ARMH4, ARRDC4, MAP7D2, ZNF433, TXNL4B, COL8A1, CHMP4C, FNDC11, PLCB2, AMH, KICS2, CPT1A, CALCB, TNFRSF19, TATDN3, MT-ND1, ANKRD7, NOX4, KLF4, IRX5, VGF, DUOXA1, ZEB2, BNIPL, CHKA, MATCAP2, TMPRSS3, COL6A3, NLRP12, PIWIL2, SHANK1, RBM11, LRRC3, GCNT4, IRX2, ZNF648, FBXO4, SLA2, ALDH1L2, ABCB4, INSIG1, HS3ST2, GREB1L, ZNF467, CHRNA9, MT-ND2, SLC35E4, NEUROG3, ACTN3, RNF152, CYTL1, KLF11, DUSP4, GSDMB, STAMBPL1, H2AC13, RIMBP2, H2AC18, HPDL, CLDN18, ODC1, THSD1, PCK2, GRIK2, CRX, LEFTY1, CACNA1G, SYNDIG1, LONRF3, FOXE3, COX7A1, IRX3, PAMR1, ZNF442, CD34, HTR7, ITGA10, IL20RB, ETV5, MEIS2, CDC42EP1, SPHK1, INHBE, MT2A, SSTR5, PPP1R1B, PCED1B, LRRC8D, ALG10B, SLC24A2, ZNF488, HCLS1, C16orf95, CYP4V2, RHBDL3, PIK3R1, SALL3, ARC, ECM1, FGFR3, DSG3, UBE2QL1, ZNF625, OTX2, RWDD2B, CD38, NCR3LG1, CCDC17, APELA, CD53, KCNA1, PEX5L, CELF3, TNMD, MYMX, XKR4, CER1, TENM2, G0S2, NPPB, CPM, RHCG, WNT4, INKA1, C3orf80, USP18, SOX1, UPK3A, DLL1, ALOX12B, PTCD2, AKAP7, WFIKKN2, DPYS, FGF22, FOXL2NB, LUZP2, H2AC16, KCTD16, FZD8, SCRN3, LRRTM1, PLAAT4, SPOCK2, ANXA1, MT1E, BATF3, SLIT2, MT-ND6, PIK3R6, ADRA1D, SLC9B1, C11orf65, H4C11, SLC16A9, HSH2D, SYT4, KCND3, TMEM268, RBFOX1, CCN1, ATF5, H3C12, REG1A, TAGLN, TUBE1, CA9, CCDC194, H2BC11, RAB27B, NHLRC1, KCNK10, ENTPD3, RDH12, TMEM17, HTR2C, CXCR2, CNKSR3, TAC4, GPR78, TENT5D, TENT5C, SMIM10, DDX25, TMEM215, CDH6, SDSL, MYADML2, HAS3, EDN1, LPO, GCNT1, SPRY4, SH3RF3, IQCH, GRAMD2A, RERG, ANKRD65, LHX4, UCP3, FGD3, CH25H, PCDH18, ARSG, HSD17B8, SLC30A10, PDK1, HAAO, FAM43B, SLC1A4, DSCAML1, SGMS2, AFP
Column: 41556_2025_1767_MOESM3_ESM.xlsx-Table4-Unnamed_58

Genes (6): GREB1L, ABCA1, CALCA, ABCG1, LHX5, SERPINE1
Column: 41556_2025_1767_MOESM3_ESM.xlsx-Table4-Unnamed_68

Genes (272): CCBE1, CFTR, ALPG, IRX2, TRIM54, PCDH8, PPP1R1B, GATA2, LRRTM1, GALNT18, ARMH4, ZSCAN2, GPRC5C, ERG, TGFB2, LIX1, MUC16, SLC30A1, COX6B2, TSPEAR, TRPC6, ADAMTS10, LPL, CMKLR1, KCNG3, NPR1, EMX1, TMEM64, SKIDA1, CDH9, RHOH, LRATD1, ERBB4, SYNPO2, SOX1, SOX15, MUC1, TIMP4, VSNL1, CALCRL, GCNT1, FCRL5, FZD8, EDNRB, EYA2, FZD5, ENC1, FGFR3, RBM20, CEACAM19, OPCML, PDE4B, PLAAT4, ADAMTS8, LRRC55, MB, KCNJ6, TMC8, OTX2, ACSM1, BRINP2, C2CD4C, SPRY4, ETV5, CREB5, IFI16, LGI4, TIPARP, LIMCH1, COLEC12, ABCA1, ITGB8, DLL1, C1orf21, FAM20A, KCNJ2, MYH6, CDX4, LHX5, DMBX1, ANKRD1, HMCN2, SYT4, IRX1, SALL3, SMIM10L2A, LHX4, CACHD1, LGALS12, RBM24, DACH1, IDO1, TFAP2C, MADCAM1, FST, SGMS2, PPP1R17, TMT1A, NOTUM, WNT2B, APLN, F7, PHLDB2, DUSP5, WNT4, GPR78, PDZRN3, GALNT5, SIX3, WFIKKN2, LHX6, ODC1, COL8A1, PCDH7, NDRG2, HES3, TMPRSS13, GPR158, FRAT1, THY1, RBBP8NL, RHBDL3, KCND3, DUSP4, THEM4, BMP4, BNIPL, SDK2, ABHD12B, ID1, PLCL2, TMEM88, PTGS1, FGF17, CACNG8, SHISA3, SV2B, SEMA3C, PEX5L, IRX5, CALCA, EPHA4, FRZB, TNFRSF19, CAVIN3, KLF4, COL12A1, DRD4, HHIPL1, KEL, PRSS35, GRAMD2A, ABCG1, ETV4, ACP3, SLC24A2, CTCFL, FYB2, DUSP10, FILIP1, SAMD11, IRX3, ISLR2, EDN1, CYP1A1, PLPP1, MT-ATP8, AHNAK, MYMX, DLK1, CNTFR, TRPC4, LDHD, HES4, C6orf141, H1-6, LMX1B, CA8, CLDN11, CRABP2, ARC, ZEB1, CDH6, NTN3, ZIC3, SHC2, FAM222A, ID4, XKR4, SERPINE1, VIPR2, SOX21, SEMA6D, IGFBP3, AKAP6, SESN3, HESX1, GADD45G, SLIT2, NFE2, P2RX5, CACNG4, GRIK2, LRRC17, HSPB8, CXCL14, PCED1B, CDH8, SLITRK3, DSEL, PKNOX2, FEZF1, PAMR1, CITED2, COL13A1, PKDCC, DGAT2, SBK3, HAS3, PNMA2, DUSP6, THRB, NFE2L3, RASSF10, SLC43A2, CCN1, FMN1, SYNDIG1, RHEBL1, SMIM24, ZFP36L2, MYADML2, KRT7, SCN1A, HHLA1, MT1X, SERPINB9, IL17RD, FLRT3, BIK, USP18, FAM43A, CYP1B1, ALPK2, FRAT2, APELA, FIGNL2, LRP2, DISP2, CLCNKA, BMP2, DUSP8, TMC1, PCDH18, EBF4, IGFBP5, PLIN5, ERICH5, CRX, SOX5, P2RY1, DEPP1, GREB1L, CRB2, FEZ1, GRIK3, ZNF467, CYP26A1, ELF3, ECEL1, CACNA1G, SLC30A2
Column: 41556_2025_1767_MOESM3_ESM.xlsx-Table4-Unnamed_78

Genes (401): CASR, ACTG2, ACAN, TSGA10IP, GLDN, ODAD1, LASP1NB, NKAIN2, SPTBN4, ITGA2B, FAM162B, VWA1, ANPEP, ACKR3, CUZD1, RCSD1, AIPL1, MUC16, SHISA3, LAMP3, ACVRL1, TSLP, C1QL4, GALNT5, FLNC, EVA1C, KRT7, S100A4, JAM2, F7, SLC18A2, RBM24, VGF, WFIKKN2, DGKB, HRC, PTGER3, TAC1, P2RY2, CALY, SPP1, DDR2, CLPSL2, NFE2, CH25H, DRD4, SLITRK1, PHOSPHO1, HTR6, EIF4E1B, TRIL, NCALD, DUSP19, DDIT3, ATP8B3, NGFR, SLC17A7, GARIN1B, TMEM54, KLHL34, PRKCE, FEZF1, GJC3, OVOL1, ACRBP, SNAP91, XG, AQP4, CD70, KIF19, ZC3H6, FOXN4, CAMK1G, UAP1L1, NRROS, DDX60L, KLK10, TMEM130, ATP1B2, TGFB2, FRZB, FEZ1, WSCD2, WNT8B, THSD7B, CFAP95, ODC1, TNNI3, PTPRN, FAM131C, TMOD1, PIK3R6, FABP7, ARRDC4, CPNE9, ITLN2, BHLHE40, SLC7A10, NTF3, ABCB4, ELAVL3, PTCH2, MVP, HMGCLL1, KEL, CD4, LONRF2, TSPOAP1, LRRC2, GADD45G, SMOC2, VSTM2A, SLC5A5, C3orf70, HMOX1, PRRT1B, CXCR2, TMEM132E, PHC2, GALNT9, HPCAL4, MAP1LC3C, H3C3, ANXA3, GFY, AKR1C2, RASGRF1, FAIM2, RAB37, RGS11, DUOXA1, C10orf105, CALCA, POU2AF3, DYNLT5, WNT4, SHD, RTBDN, MYADML2, HHLA1, NHLH2, LMOD1, UTS2R, STUM, GALR1, NOTUM, MYH6, CXCL6, TMSB15A, OPCML, KCNN3, SNCAIP, GRHL3, NODAL, MCF2, SSPN, NAALADL1, COL12A1, GUCA1B, FBLN7, DLX4, ANXA1, ACOT1, SMIM24, FABP6, PI15, ICAM5, BHMT, PVALB, CRB2, LGALS12, SBK2, INMT, CADM3, RFLNA, HTR1D, VENTX, LEFTY1, CCL26, CDA, GDF15, SAMD4A, HS6ST3, ZYG11A, GPM6A, TRPC5, FRMPD3, ELFN2, ALX1, ZCCHC12, CNTFR, ATF5, STC1, IQSEC3, ERN2, RTL5, ADM, DACT3, PODNL1, PLA2G7, SLC38A4, GABRP, H2BC3, CER1, ADAM33, CHRNA4, ELF4, LHX5, GABRA4, THRB, NXPH3, ARHGAP25, LINGO3, ACSBG1, SYNPR, MAPK4, SERPINE1, KLK1, TXNIP, NPY1R, HTR1A, SORCS3, SOX1, F10, CCNA1, DAZL, ABCC8, PLAAT3, FMO4, PYY, VIPR2, CLVS2, PPP1R1B, TIMP4, GRIK3, ADGRG3, CACNA1G, IGFBP3, SCN1A, CRX, H1-0, CTCFL, CTHRC1, UNC5A, HPSE2, KIRREL2, HTR2C, FIGNL2, TESC, CDH6, FOXL2NB, SLC16A3, S1PR1, IP6K3, SUSD3, TMEM255A, MYMX, MSC, C3, IL11, FAM43B, CDH23, CYP4F22, H1-1, VWC2, COL24A1, SMAD7, UPK1A, KCND3, ATP2B2, F12, GNA15, ACSM3, UPP1, DEPP1, KCNAB3, CACNA1F, XKR5, SBK3, C1R, ACTA1, CDH7, BNIPL, C1QL3, TRPC4, SEMA5A, DES, SELENOP, PPP1R36, CNTN1, PAQR9, LEFTY2, ABHD12B, ENPP2, MAOA, HTR1F, STMN2, SHISA7, ASTL, SLITRK3, LPAR5, TSPEAR, SCD5, NLRP2, TRANK1, POU3F4, FRMD1, NKAIN4, FAM107A, RIPPLY3, HCK, PADI3, NDNF, CYS1, DMTN, PAMR1, SCN4B, TFAP2C, MCOLN3, SLC44A4, BRINP2, GCNT4, POLR3GL, HGF, TP73, RBM20, PLA2R1, TFEB, MYO3B, C2orf78, EBF4, DPPA2, CACNA1C, STAT5A, GPRC5A, IGFBP5, C4orf50, IRX3, ZNF365, MGARP, RBM43, BCL6B, PLEK2, ABCA1, FAM181B, LIMCH1, LGI4, IL32, DLL1, SPMIP6, PCSK2, CCDC63, LAG3, GRIN2D, TAGLN, NPTX1, FOXI2, SCNN1G, CLYBL, IFI16, ADRA2A, SULF1, DUSP26, SOX10, KCNJ10, RHBDL3, CCBE1, CACNG6, HRK, MISP, HSPA12B, CYP26A1, HHEX, S100A6, NMI, PLAC1, H1-6, ZFP2, NKAIN3, STAC2, FOXL2, PTGS1, MYCBPAP, SSTR3, THSD7A, LRRC4B, LCP1, LRP2, COX6B2, P3H2, ABCG1, MPP1, TRIB3, ACP3, ZNF467, CREG2, LRP1B, LFNG, TMEFF2, C11orf87, IRX1
Column: 41556_2025_1767_MOESM3_ESM.xlsx-Table4-Unnamed_88

Genes (931): CD177, RRP9, ZEB1, GJD3, GATA2, CACNG7, CLN6, PI15, PDZD4, GPR3, TAFA3, IP6K3, DISP2, DUSP6, NCCRP1, ATP1A2, KCNF1, ADGRG2, SSPN, SYNDIG1, RORC, TLL2, PRPH2, TRIM54, CCDC180, MGAT3, DDR2, PHOX2A, MX2, GCSH, ABCA1, EPHA4, MUC4, SLC43A2, HCK, LRRTM1, LRATD2, PPP1R14A, SPTB, SLC30A1, BHLHE41, IL17RD, APLN, DUSP10, ARC, TSHZ2, RBM47, LHX4, MAFF, SERPINB9, SECTM1, PLCL2, MSC, PRKAR1B, KLHDC8A, UNC5A, TBC1D12, ZNF385B, ZCCHC12, C1orf21, MEDAG, GPRC5A, FGF22, PINK1, STAC2, GPR62, SMTNL2, TUBB2A, DEXI, CYP4V2, SOD3, DACT3, POLR3G, SPP1, CER1, CAPN13, SYT4, NPFFR2, POU2AF3, SBK2, KLHL34, SH3PXD2A, SORCS3, OPCML, ASTL, GUCY1A2, USH1G, LRRC15, FRMD1, ADGRA2, MAP1LC3C, KIAA0319, SLC17A7, SOX5, ADRA2B, LPAR5, SAMD11, DACT1, SALL3, PJVK, ARL11, TXLNB, FRMD3, PTMS, C4orf50, DUSP4, C1R, DDN, CREG2, CLDN19, EDNRB, FLNC, FAM107A, FBXL20, DUSP15, RUNX3, CLEC4G, NCALD, LYPD3, NRROS, PTCH2, RAB36, HYAL1, ZIC3, DEPTOR, TNFRSF18, TXNIP, CACNA1C, HSPB8, NTF3, PDE3A, PAK3, NDNF, ACTA1, CLYBL, SLC1A4, PLEKHD1, COLEC12, PLPP7, PDZRN3, MN1, OTX2, RPL3L, ELAVL3, FXYD1, FRAT2, GFY, MYC, PAK1IP1, ST3GAL6, DGKB, KCNK12, MAOB, RASA4B, ARHGAP42, PPP1R36, BTN3A3, EFHC2, RASSF10, GALNT5, UPP1, ABHD12B, RNF225, TP73, RGS11, LPL, TUBB3, SMAD9, SDK2, TULP1, DLX4, SLC2A3, ETV4, SYNGR1, CACNG8, KMT5C, PRRX2, BEAN1, TRIM38, ERVK3-1, NFE2, HAPLN3, LRRN3, SCN11A, FRZB, AMIGO2, PLA2R1, TMPRSS2, TRPC5, CASR, GADD45G, CAVIN3, CYP1B1, OTX1, NHLH1, BOC, DNAH2, LGI4, GCNT1, PRDM16, DRD4, RAB39A, PCSK2, LSAMP, CFTR, NTN1, LRRC32, CHST7, GPCPD1, RTBDN, GSTM3, ACTL6B, DYNAP, TTLL6, FRMPD3, PODNL1, FBXL7, AFP, AK4, MPP1, CALCA, EFNA1, TMEM86A, TGFB2, TUBB8, C1QL4, EPN3, SERPINB4, ERN2, CCDC63, ATP8B3, LEFTY1, WNT7B, CYS1, UAP1L1, SLC2A14, PAMR1, P2RX5, VSNL1, TNNI3, GDAP1, LRP2, TMEM176B, VGF, MYCL, HECA, RSPH4A, STUM, CDH7, SLC30A3, GDF15, WFIKKN2, DACH1, HAS3, LONRF2, TRIB3, APOBEC3G, CRB2, DHFR2, IGFBP5, SPRY4, ANKRD63, KRT7, ANKRD65, FAM114A1, IGSF11, IRX2, FBLN7, KCNE5, HMOX1, TESC, LITAF, LHX5, MT1A, CPT1A, KCNN3, RBBP8NL, ID2, CDH8, TRIL, EPHA8, LAG3, NGFR, MCOLN3, CYP11A1, FAIM2, CXCR2, KCNJ10, PPIL6, C22orf15, PNCK, SLC16A9, IL4R, TNFRSF19, AQP4, FAM181B, PDGFB, DYNLT5, ZNF469, SCN4B, ASXL3, DPP4, SLC5A5, MUC16, TUSC1, SNCB, L1TD1, CAMK1G, ACVR1C, SYNDIG1L, TIMM8A, TIPARP, PPAN, PLAAT4, TAC1, BATF3, WNT4, RND3, DLK1, SCARA5, AGAP2, GSG1L, TEF, CEACAM19, GPR143, GJC3, RASAL3, MB, TSGA10IP, DUSP9, MAGEB3, FAM131C, ENC1, NTNG2, CNGA1, PNMA2, SAMD14, IFI16, NR3C2, ALDH1L1, SGSM1, NPTX1, COL28A1, GSTT2B, H2BC3, H1-0, CADM2, SCD5, KLRG1, HES2, ANK1, RNF227, NKAIN4, GNA14, PCDH7, RAB6B, SSBP2, ARID5A, FJX1, ICAM5, IL17C, KCNJ6, F7, PVALB, STARD10, SHC3, CBX8, FABP6, GALR1, USP18, SEMG1, GAL3ST4, ID4, FNDC11, IRX5, USH1C, SIX2, CITED2, FAM110C, FGF4, ARHGEF28, SYNPO, DLL1, EPSTI1, NDRG2, TMEM130, CHRNA4, PLEKHB1, SLC27A2, BNIPL, STBD1, KCNAB1, RIPOR3, HHEX, PCDH8, ETV5, SPSB1, RHOH, STOM, SUSD4, IRX3, KLK7, NFAM1, SMARCA2, PRELP, PHOSPHO1, MYADML2, COL1A1, EIF4A1, PMFBP1, NXPH3, SOX10, ELFN1, GAS6, WSCD2, SOX1, ATF5, ID1, MAFK, GLIS1, PEX5L, ANPEP, KIF19, PAPLN, KCNH2, NBPF8, BCL6, POLR1B, ELF3, CFAP157, HIF3A, WNT2B, SPRY2, TOB1, PDPN, U2AF1, GAS7, LEFTY2, GABRE, OAF, ACTG2, VIPR2, DPYSL5, JHY, BARHL1, FOXI3, LRRTM3, PKNOX2, SULT2B1, PTGS1, CA4, SPIB, LRRC17, PPP1R11, HES3, FGD3, GPM6A, IGFBPL1, C3, ABCG4, CRABP2, ST8SIA6, UNC5CL, DCX, KATNAL2, SMIM10L2A, MAPK4, JPH2, SCNN1G, SURF6, ISLR2, EIF4E1B, NAALADL1, BAHCC1, SLC38A4, SOST, PTGER3, TMT1A, SEPTIN4, TMEM132E, GARIN1B, SLC9A9, SLC25A42, THRB, KEL, STEAP1, USP2, ADAMTS4, COL24A1, ABCG1, CH25H, OSBPL5, MYCT1, ADRA1D, DGAT2, CRX, F12, TEX19, PIERCE2, CACNA1F, TTYH1, THEM4, KBTBD4, SYT7, ATP2B4, NBPF9, TFEB, NR5A1, TMEM176A, GAS1, SHISA3, SLITRK1, TM6SF2, FAM43A, MVP, C5orf58, HMCN2, SP110, COX6B2, FILIP1, FOXI2, CFAP95, GPR78, GRIK3, NFE2L3, HTR1A, BMPER, ARRDC3, TRPC6, SLC12A1, PYY, SYT12, RHBDL3, KIF9, ZNF467, HHIPL1, ATP1B2, MLXIPL, GNG2, SCN2B, MYOCD, HSPA8, GLDN, LIX1, BCL6B, MRM1, ACTN3, BACH2, KIRREL2, DAZL, EBF4, CD70, FGFR3, ADM, NTN3, IL23A, IDO1, CCL26, EYA2, SEMA3C, TBC1D9, SBK3, NTF4, STC1, STOX1, FEZ1, MGARP, SOX21, SPMIP6, NOL6, SIGLEC10, TJP3, PROM2, ADCYAP1R1, PSTPIP1, ELFN2, ELF4, CGNL1, IL11, TRMT61A, NDRG1, GREB1L, FSBP, ZC3H6, TESK2, SEMA6D, PRRT3, MATCAP2, SPACA6, NODAL, GLYCTK, DHRS3, RASGEF1C, CALY, MAFB, CISH, PDGFC, ALPG, SVOPL, CACHD1, TMEM150C, ARRDC2, BNC2, KLF4, DDX60L, SOX2, SNAP91, UTP14A, MYO3B, PPP1R17, SPRED3, RNF112, PDPK1, GLIPR2, SLC2A10, SYNPO2, GRHL3, PCDH19, SLC44A4, BMP2, UNC13A, AKAP3, SUSD3, PADI3, GATA5, BMP7, AHNAK2, SLC6A16, ATP6V0A4, DEPP1, FOLR1, ANXA1, FAM24B, PCED1B, PLK3, RASGRF1, MAP7D2, OTOF, H1-1, IRX1, HGF, RNASE1, VSIG1, VSTM2A, SYN3, CPNE5, FRAT1, RTL5, NUDT19, PLA2G2A, DLX3, WIF1, RPS6KA5, PLIN5, EMX1, CACNG4, SYBU, CACNA1G, SESN3, CMTM1, GPRC5C, CDKN1C, CYP26A1, VPS37D, LRRC4B, ADAMTSL5, NCR3LG1, TGFBR3L, ZBTB7C, ACSM3, MEIS2, LYNX1, KCNN2, CSF1, DUSP5, CACNA1I, DAPK2, LYPD6B, BHLHE40, NPY1R, EDN1, DSCAML1, DCC, ACKR3, SNCAIP, C11orf96, FOXA2, BRINP3, CA8, WDR17, CUZD1, B3GALT5, FOXN4, SEPHS1, MADCAM1, RASSF4, CDX4, KLK1, DUSP8, NRCAM, GPAT3, FOS, COL13A1, F10, ACOT1, LMX1B, ABCC8, SLC24A2, ITGA2B, HTR1D, CDH9, TNS2, CCL25, MAT2A, GRWD1, FZD8, APELA, ZNF843, NIBAN1, LMOD1, EFHD1, KCNJ3, NMI, SMIM14, SLC34A2, BCL3, MMP11, CHRNB2, TMOD1, CLIP3, TEX13B, ADAMTS16, MCHR1, TICAM1, GPR139, ACSBG1, SPHK1, MAPK10, CEMIP2, PCDH10, FLRT3, VENTX, LOXL1, APLP1, SHANK1, DDIT4, OTOG, PRRT1B, CADM3, TRPC4, SPTBN4, CLCNKA, AMOTL1, SPATA31A1, DUSP19, UTF1, FIGNL2, LRFN2, CHRD, SMIM24, CXCL14, ADAM33, ALPK1, TFAP2A, RHEBL1, CLDN9, COL8A2, SHD, APC2, ADAMTS6, LCP1, MLLT3, TRADD, LINGO3, INMT, LPAR6, ADRA2A, HRC, UTS2R, CD4, ERBB4, SLITRK3, TP53I11, STAT5A, GUCA1B, CTCFL, SOX15, MAOA, LDHD, LGR4, POU3F4, GALNT9, STMN2, AKAP14, GABRP, GPR156, ITIH5, NEUROG3, ZSCAN2, DUSP26, NTN4, ODC1, PYGM, LAYN, KCNG3, SFN, HES4, CBLN3, TIMP4, SHISA7, ARRB1, CRACDL, C2CD4C, TNFRSF1B, TRANK1, FOXL2NB, CHST1, CCDC177, NYNRIN, CALCRL, RRP12, ZNF239, GPRIN1, ADAMTS2, CDA, TMPRSS13, IL17D, PLA2G7, PLAAT3, S100B, NXNL2, AMDHD2, PKDCC, SMOC2, MCF2, COL1A2, CPM, NPR1, SLC2A12, DMTN, TFAP2C, IQSEC3, CYP1A1, IGFBP3, ESPN, AHNAK, TMEM54, KLK10, BIK, TSPOAP1, CDH6, MASP1, TENM2, DMBX1, PCDH18, WDR72, AKR1C1, HTR1F, TPK1, MDGA1, SNX31, ODAD1, NEK10, KLHL14, NHLH2, KCNJ4, ARHGAP9, ARMH4, HTR2C, METTL24, SSTR1, LAMP3, SMAD6, OVOL1, FZD5, VIPR1, EXOC3L4, PPP1R1B, FEZF1, SERPINB1, GJB7, TSPEAR, NOP16, TMC1, TMEFF2, TFRC, P2RY2, PALM, H3C3, RBM24, SKIDA1, H1-6, THY1, CCNA1, MT1X, CTHRC1, SIX3, TMEM35A, PHLDB2, IER3, PARVB, ZBTB20, CBX7, KCNN1, PLPPR1, FAM43B, FAM178B, CLPSL2, BMF, DYNC1I1, CORO6, RGS6, PRR15L, ACSM1, SLC38A3, FDXACB1, NCMAP, MZB1, PRKCE, S100A4, CACNG6, NOTUM, GPC3, DENND2D, PNRC1, TMC8, RBM46, PAQR9, APOBEC3H, TMEM255A, TCP11L2
Column: 41556_2025_1767_MOESM3_ESM.xlsx-Table4-Unnamed_98

Paper: PMC12527910 (part 4 of 5)
